Paper: PMC11161485
Source: Rummagene, which extracts columns of genes from supplementary tables. Genes are given as human symbols even where the study used another organism, and not in the table's order.

Column: 41531_2024_Article_729.nxml-Table_2-nearest_gene; 41531_2024_729_MOESM1_ESM.pdf-38-Unnamed_6
Genes (10): SYT10 ZNF80 KRTAP13-4 TBXAS1 APOE FHOD3 LCOR SH3GL2 ANKRD55 GOLGA8B

Column: 41531_2024_Article_729.nxml-Table_3-nearest_gene
Genes (10): AMER3 PPIH VN1R5 PDE5A NEDD9 ASNS SORBS2 XPO1 MEX3B MORN1

Column: 41531_2024_729_MOESM1_ESM.pdf-1-hgnc_symbol
Genes (14): TBXAS1 MYPOP FMC1-LUC7L2 ERCC1 CLASRP HIPK2 CLEC2L MARK4 UBN2 ZNF222 PARP12 DNM1L ZC3HAV1L RAB19

Column: 41531_2024_729_MOESM1_ESM.pdf-2-PPP1R2P6
Genes (15): PARP12 DMWD BRAF MARK4 CBLC RELB IGSF23 RSPH6A PPP1R13L ZNF235 ERCC1 YARS2 DNM1L IFT56 ZNF224

Column: 41531_2024_729_MOESM1_ESM.pdf-3-Unnamed_0
Genes (13): FMC1-LUC7L2 BCAM APOE ZNF226 TBXAS1 MYPOP VASP TRAPPC6A ZNF225 SIX5 CLEC2L FOXA3 ZNF227

Column: 41531_2024_729_MOESM1_ESM.pdf-4-ENSG00000267045
Genes (22): CKM ZC3HAV1L TOMM40 IFT56 CLPTM1 PPP1R37 IGSF23 ZNF180 ZNF234 ERCC2 CBLC UBN2 APOC4 RAB19 GPR4 FBXO46 PKP2 BRAF ZNF222 FOSB BCL3 PPP1R13L

Column: 41531_2024_729_MOESM1_ESM.pdf-4-Unnamed_0
Genes (23): TOMM40 ZC3HAV1L FOSB BCL3 ZNF234 APOC4 FBXO46 ZNF222 PPP1R37 EXOC3L2 PPP1R13L IGSF23 UBN2 CBLC PKP2 BRAF IFT56 CLPTM1 ERCC2 GPR4 CKM RAB19 ZNF180

Column: 41531_2024_729_MOESM1_ESM.pdf-5-ZNF235
Genes (15): VASP POLR1G TRAPPC6A DMWD ZNF296 RSPH6A NKPD1 YARS2 RELB ZNF223 FOXA3 ZNF224 BCAM APOC1 ZNF221

Column: 41531_2024_729_MOESM1_ESM.pdf-6-APOE
Genes (13): GPR4 ZNF180 ZNF226 TOMM40 ZNF227 EXOC3L2 KDM7A FOSB PKP2 ZNF225 BCL3 SIX5 ERCC2

Column: 41531_2024_729_MOESM1_ESM.pdf-7-ENSG00000104879
Genes (19): ZNF296 ZNF223 POLR1G QPCTL KIAA1549 APOC1 ZNF221 ZNF112 FMC1-LUC7L2 APOC4 FBXO46 ZNF234 KDM7A NKPD1 CLPTM1 TOMM40 APOE SNRPD2 PPP1R37

Column: 41531_2024_729_MOESM1_ESM.pdf-7-CKM
Genes (19): ZNF112 KIAA1549 ZNF296 CLPTM1 LUC7L2 POLR1G SNRPD2 PPP1R37 APOE APOC4 APOC1 NKPD1 ZNF234 ZNF221 ZNF223 FBXO46 QPCTL TOMM40 KDM7A

Column: 41531_2024_729_MOESM1_ESM.pdf-8-ENSG00000130203
Genes (11): SNRPD2 ZC3HAV1 QPCTL ZNF404 FGD4 ZNF296 ZNF112 FMC1-LUC7L2 RTN2 ZNF45 OPA3

Column: 41531_2024_729_MOESM1_ESM.pdf-8-APOE
Genes (11): ZNF404 SNRPD2 QPCTL ZNF296 ZC3HAV1 ZNF112 ZNF45 FGD4 OPA3 LUC7L2 RTN2

Column: 41531_2024_729_MOESM1_ESM.pdf-9-ENSG00000176222
Genes (16): ADCK2 KLRG2 UBN2 NDUFB2 YARS2 ALG10 FMC1 DENND2A RAB19 MKRN1 SLC37A3 SYMPK SYT10 FGD4 ZNF222 ZNF233

Column: 41531_2024_729_MOESM1_ESM.pdf-9-ZNF404
Genes (15): YARS2 UBN2 ZNF222 KLRG2 RAB19 MKRN1 NDUFB2 ADCK2 SYMPK SYT10 SLC37A3 ZNF233 DENND2A FGD4 ALG10

Column: 41531_2024_729_MOESM1_ESM.pdf-10-ENSG00000258794
Genes (19): KLRG2 ALG10 ZC3HAV1 ZNF112 FMC1 SLC37A3 SYT10 ADCK2 LUC7L2 ZNF233 RAB19 MKRN1 BCL3 DENND2A ZNF284 IFT56 BRAF DNM1L CLEC2L

Column: 41531_2024_729_MOESM1_ESM.pdf-10-Unnamed_0
Genes (18): CLEC2L ZNF112 KLRG2 BRAF MKRN1 IFT56 SYT10 RAB19 ADCK2 BCL3 DNM1L ZNF284 DENND2A FMC1-LUC7L2 ZC3HAV1 SLC37A3 ALG10 ZNF233

Column: 41531_2024_729_MOESM1_ESM.pdf-11-ENSG00000062370
Genes (25): CLEC2L KDM7A EML2 ALG10 RELB FMC1 ZNF230 NDUFB2 MKRN1 ZC3HAV1 DNM1L HIPK2 IFT56 ZNF223 DMPK PKP2 IRF2BP1 ZNF180 PARP12 ZNF284 BRAF ZC3HAV1L SLC37A3 TBXAS1 ADCK2

Column: 41531_2024_729_MOESM1_ESM.pdf-11-ZNF112
Genes (25): TBXAS1 IRF2BP1 ZC3HAV1 NDUFB2 PARP12 IFT56 ZC3HAV1L ZNF223 DMPK ZNF229 EML2 ZNF230 ADCK2 RELB PKP2 CLEC2L ALG10 BRAF SLC37A3 MKRN1 ZNF284 HIPK2 DNM1L ZNF180 KDM7A

Column: 41531_2024_729_MOESM1_ESM.pdf-12-ENSG00000267680
Genes (21): CEACAM19 HIPK2 KDM7A ZNF284 ZNF180 NECTIN2 ZNF235 ZNF230 ZC3HAV1L SLC37A3 IRF2BP1 PARP12 ZNF224 ZNF45 ZNF225 EML2 ZNF223 RELB NDUFB2 ZNF226 ZNF227

Column: 41531_2024_729_MOESM1_ESM.pdf-12-ZNF224
Genes (22): ZNF229 RELB ZNF227 ZNF180 NECTIN2 ZC3HAV1L ZNF226 NDUFB2 ZNF235 SLC37A3 HIPK2 KDM7A EML2 CEACAM19 ZNF230 ZNF225 PARP12 ZNF284 ZNF45 ZNF223 ZNF224 IRF2BP1

Column: 41531_2024_729_MOESM1_ESM.pdf-13-ENSG00000159915; 41531_2024_729_MOESM1_ESM.pdf-13-ZNF233
Genes (24): CEACAM19 ZNF235 APOC2 ZNF155 KLC3 SYMPK CLPTM1 ZNF233 ZNF45 ZNF230 BLOC1S3 ZNF227 OPA3 ZNF226 GEMIN7 PPP1R37 ZNF225 PVR MYPOP ZNF285 ZNF221 QPCTL GIPR TRAPPC6A

Column: 41531_2024_729_MOESM1_ESM.pdf-14-ENSG00000012061
Genes (27): RTN2 CKM NKPD1 NECTIN2 BLOC1S3 PPM1N PPP1R13L QPCTL IGSF23 DMPK POLR1G APOC2 MYPOP DMWD BCAM ZNF234 ZNF285 SNRPD2 GEMIN7 VASP KLC3 CLASRP FBXO46 SYMPK ZNF155 MARK4 SIX5

Column: 41531_2024_729_MOESM1_ESM.pdf-14-ERCC1
Genes (28): DMWD APOC2 DMPK ZNF155 POLR1G BCAM IGSF23 PPM1N FBXO46 VASP SNRPD2 PPP1R13L MARK4 SIX5 SYMPK GEMIN7 KLC3 CLASRP ZNF234 BLOC1S3 NKPD1 RTN2 ZNF285 CKM NECTIN2 EXOC3L2 MYPOP QPCTL

Column: 41531_2024_729_MOESM1_ESM.pdf-15-ENSG00000125741
Genes (29): PVR CLASRP DMWD TRAPPC6A SIX5 PPP1R37 NKPD1 POLR1G ERCC2 NECTIN2 SNRPD2 PPM1N FBXO46 IGSF23 MARK4 ERCC1 BCAM RTN2 KLC3 ZNF285 ZNF234 PPP1R13L GEMIN7 CKM ZNF155 DMPK BLOC1S3 GIPR FOSB

Column: 41531_2024_729_MOESM1_ESM.pdf-15-OPA3
Genes (30): NECTIN2 POLR1G BCAM ZNF234 KLC3 CKM PPP1R13L PPP1R37 RTN2 GIPR ERCC1 FOSB ZNF155 NKPD1 IGSF23 TRAPPC6A BLOC1S3 DMWD PPM1N FBXO46 CLASRP GEMIN7 PVR SNRPD2 SIX5 EXOC3L2 ERCC2 ZNF285 DMPK MARK4

Column: 41531_2024_729_MOESM1_ESM.pdf-17-hgnc_symb_ol
Genes (8): SKI RER1 REL MRPL20 PRDM16 PDE5A PUS10 CDK11B

Column: 41531_2024_729_MOESM1_ESM.pdf-18-C1orf222
Genes (13): GABRD BHLHA15 GNB1 PRKCZ CALML6 CCNL2 FNDC10 TMEM240 MMP23B NADK MIB2 VWA1 ATAD3B

Column: 41531_2024_729_MOESM1_ESM.pdf-19-Unnamed_0
Genes (15): SLC35E2B TNFRSF14 ATAD3A SKI HES5 PANK4 MRPL20 PDE5A PAPOLG TMEM278 SEC24D MMEL1 CFAP74 RER1 TECPR1

Column: 41531_2024_729_MOESM1_ESM.pdf-20-Unnamed_0
Genes (16): LMTK2 COMMD1 GNB1 CCNL2 ATAD3B PRKCZ CALML6 VWA1 FNDC10 BHLHA15 MIB2 BAIAP2L1 TMEM240 NADK USP53 MMP23B

Column: 41531_2024_729_MOESM1_ESM.pdf-22-Unnamed_0
Genes (15): REL SLC35E2B PRDM16 CCT4 PAPOLG DLX5 BHLHA15 SDHAF3 OCM2 TMEM278 USP34 LMTK2 ATAD3A SEC24D BRI3

Column: 41531_2024_729_MOESM1_ESM.pdf-23-ENSG00000271243; 41531_2024_729_MOESM1_ESM.pdf-23-Unnamed_0
Genes (17): USP34 FAM161A USP53 COMMD1 MMEL1 TMEM17 MAD2L1 MIB2 XPO1 BAIAP2L1 BRI3 BCL11A PAPOLG TECPR1 MYOZ2 PANK4 NPTX2

Column: 41531_2024_729_MOESM1_ESM.pdf-24-Unnamed_0
Genes (12): SDHAF3 ARLN SEC24D NPTX2 MMP23B BAIAP2L1 TMEM130 MAD2L1 PEX13 USP53 METTL14 LMTK2

Column: 41531_2024_729_MOESM1_ESM.pdf-25-DLX6
Genes (10): PAPOLG DLX5 BRI3 REL OCM2 ASNS TECPR1 BHLHA15 SDHAF3 TAC1

Column: 41531_2024_729_MOESM1_ESM.pdf-26-RPS3AP26
Genes (12): PRDM16 MYOZ2 LMTK2 USP34 BRI3 SYNPO2 CCT4 MMP23B BCL11A USP53 B3GNT2 BAIAP2L1

Column: 41531_2024_729_MOESM1_ESM.pdf-27-AHSA2
Genes (13): TMEM17 FABP2 SEC24D ARLN PEX13 XPO1 SANBR MIB2 FAM161A MAD2L1 METTL14 DEMA1 NPTX2

Column: 41531_2024_729_MOESM1_ESM.pdf-28-ASNS
Genes (12): SANBR B3GNT2 TMEM52 ASNS DEMA1 SYNPO2 MMP23B TAC1 FAM161A ARLN FABP2 PEX13

Column: 41531_2024_729_MOESM1_ESM.pdf-29-ENSG00000245958; 41531_2024_729_MOESM1_ESM.pdf-29-Unnamed_0
Genes (17): COMMD1 SYNPO2 TMEM17 PEX13 CCT4 XPO1 SANBR B3GNT2 BCL11A METTL14 TMEM52 AURKAIP1 TMEM240 FAM161A CDK11A CCNL2 GNB1

Column: 41531_2024_729_MOESM1_ESM.pdf-30-ENSG00000115484
Genes (13): XPO1 SKI NADK AURKAIP1 TTC34 TMEM240 ANKRD65 B3GNT2 CDK11A CCNL2 ATAD3C CDK11B ATAD3B

Column: 41531_2024_729_MOESM1_ESM.pdf-30-CCT4
Genes (14): CDK11B SKI AURKAIP1 TMEM240 ATAD3C ATAD3B B3GNT2 NADK ANKRD65 TTC34 CCNL2 CDK11A SLC35E2B XPO1

Column: 41531_2024_729_MOESM1_ESM.pdf-31-ENSG00000269227; 41531_2024_729_MOESM1_ESM.pdf-31-Unnamed_0
Genes (18): GABRD FAAP20 SLC35E2B FNDC10 RER1 SSU72 SKI ATAD3B MMEL1 CDK11B ATAD3A PRXL2B MORN1 PLCH2 ATAD3C TTC34 NADK CALML6

Column: 41531_2024_729_MOESM1_ESM.pdf-32-ENSG00000269554
Genes (15): SSU72 TTC34 FAAP20 MRPL20 SLC35E2B MORN1 CALML6 PANK4 ATAD3C PRKCZ PLCH2 PRXL2B PEX10 MMEL1 TNFRSF14

Column: 41531_2024_729_MOESM1_ESM.pdf-32-Unnamed_0
Genes (16): TNFRSF14 PRXL2B CALML6 MRPL20 PLCH2 ATAD3C MORN1 MMP23B FAAP20 PRKCZ PEX10 MMEL1 PANK4 SLC35E2B SSU72 TTC34

Column: 41531_2024_729_MOESM1_ESM.pdf-33-ENSG00000197785
Genes (12): PRXL2B MORN1 FNDC10 PLCH2 TNFRSF14 MRPL20 FAAP20 RER1 PEX10 PANK4 PRKCZ GABRD

Column: 41531_2024_729_MOESM1_ESM.pdf-33-ATAD3A
Genes (13): FNDC10 PANK4 MRPL20 GABRD PEX10 PRKCZ FAAP20 TNFRSF14 PLCH2 PRXL2B MORN1 RER1 MMP23B

Column: 41531_2024_729_MOESM1_ESM.pdf-34-Unnamed_0
Genes (31): STBD1 MCCC1 TMEM175 VAMP4 SIPA1L2 KCNS3 SNCA LCORL ELOVL7 NUCKS1 TMEM163 KCNIP3 GAK FAM47E PMVK SATB1 CAMK2D RAB29 KPNA1 ITPKB MED12L STK39 MAP4K4 FCGR2A CLCN3 IP6K2 SCARB2 SPTSSB BST1 PAM KRTCAP2

Column: 41531_2024_729_MOESM1_ESM.pdf-35-C5orf24
Genes (39): RPS12 MIPOL1 FBRSL1 VPS13C GCH1 CHD9 UBTF FGF20 RNF141 SH3GL2 INPP5F GPNMB CD19 CYRIB ITGA8 RPS6KL1 GBF1 SCAF11 BAG3 IGSF9B CTSB CAB39L UBAP2 MBNL2 NOD2 GALC HLA-DRB5 HIP1R TRIM40 FAM171A2 FYN RETREG3 LRRK2 DLG2 SETD1A CHRNB1 SYT17 RIMS1 BIN3

Column: 41531_2024_729_MOESM1_ESM.pdf-36-CRHR1
Genes (10): SPPL2B MEX3C CRHR1 DYRK1A BRIP1 RIT2 DNAH17 CRLS1 WNT3 ASXL3

Column: 41531_2024_729_MOESM1_ESM.pdf-37-Unnamed_1
Genes (7): RIMS2 SLC2A13 MAPT TMEM108 WWOX APOE SLC44A1

Column: 41531_2024_729_MOESM1_ESM.pdf-43-Unnamed_3
Genes (10): TOMM40 AAMDC TEX26 CSRNP3 ANKRD55 DACH1 STMND1 FUT9 LRRIQ3 SYT10
